Paper: PMC7837950
Gene lists read by software from the paper's tables and supplementary files (Rummagene). Names were converted to human gene symbols, whatever the organism studied; row order is not kept.

Column: medi-100-e23513.nxml--Rank_methods_in_cytoHubba
Caption: was conducted using STRING tool and Cytoscape software. A total of 444 nodes and 195**3**  Hub genes for DEGs ranked in cytoHubba using different methodsStressCXCL8FN1MMP9GRM5GRIN1GABBR1KCNJ9LOXHTR1AHRH3
Genes (11): ANXA1, BDKRB2, CXCL10, CXCL8, GABBR1, GAL, HRH3, HTR1A, MCC, SAA1, SSTR2

Column: medi-100-e23513.nxml--Unnamed_2
Genes (10): COL1A1, COL1A2, CXCL8, FN1, GRIN1, MMP9, POSTN, SERPINE1, SPP1, TIMP1

Column: medi-100-e23513.nxml--Unnamed_3
Genes (10): COL1A1, COL1A2, CXCL8, FN1, GRIN1, LOX, MMP9, POSTN, SERPINE1, TIMP1

Column: medi-100-e23513.nxml--Unnamed_4
Genes (10): COL1A1, COL1A2, COL3A1, CXCL8, FN1, LOX, MMP9, POSTN, THBS1, TIMP1

Column: medi-100-e23513.nxml--Unnamed_5
Genes (10): CXCL8, FN1, GRM5, KCNJ9, LOX, MDM2, MMP9, NTRK1, POSTN, TIMP1

Column: medi-100-e23513.nxml--Unnamed_6
Genes (10): CXCL8, FN1, GRIN1, GRM5, MDM2, MMP9, NTRK1, POSTN, SNAI2, TIMP1

Column: medi-100-e23513.nxml--Unnamed_7
Genes (10): COL1A1, CXCL8, FN1, GRM5, LOX, MMP9, POSTN, SERPINE1, SPP1, TIMP1

Column: medi-100-e23513.nxml--Unnamed_8
Genes (10): ANXA1, CXCL10, CXCL8, FN1, GRM5, LOX, MMP9, SERPINE1, SPP1, TIMP1

Column: medi-100-e23513.nxml--Unnamed_9
Genes (10): CXCL8, FN1, GRIN1, GRM5, KCNJ9, LOX, MDM2, MMP9, SDC1, TIMP1

Column: medi-100-e23513.nxml--Unnamed_10
Genes (10): CXCL8, FN1, GABBR1, GRIN1, GRM5, HRH3, HTR1A, KCNJ9, LOX, MMP9
